Paper: PMC6838675
Source: Rummagene, which extracts columns of genes from supplementary tables. Genes are given as human symbols even where the study used another organism, and not in the table's order.

Column: mmc3.xlsx-genesets-Table_S2_Gene_lists_for_selected_4HPR-altered_pathways
Caption: to control (Figures 5A and 5B; shaded gray on Figure S5A; gene lists in **Table S2**)  Table S2. Gene Lists for Selected 4HPR-Altered Pathways, Related to Figures 5 and S5
Genes (306): ACADVL, ADD1, AIFM1, ALDH18A1, ALOX15, AMFR, ANKZF1, ARFGAP1, ASNS, ATF3, ATF4, ATF6, ATF6B, ATG10, ATP2A1, ATP2A2, ATP6V0D1, ATXN3, AUP1, BAG3, BAG6, BAK1, BANF1, BAX, BCL2, BCL2L11, BHLHA15, BRSK2, CALR, CASP4, CCL2, CDK5RAP3, CEBPB, CEBPG, CHAC1, CKS1B, CLU, CNOT2, CNOT4, CNOT6, CREB3, CREB3L1, CREB3L2, CREB3L3, CTDSP2, CTH, CUL3, CUL7, CXCL8, CXXC1, DAB2IP, DAXX, DCP1A, DCP2, DCTN1, DDIT3, DDIT4, DDRGK1, DDX10, DDX11, DERL1, DERL2, DERL3, DIS3, DKC1, DNAJA1, DNAJA4, DNAJB1, DNAJB11, DNAJB12, DNAJB2, DNAJB4, DNAJB5, DNAJB9, DNAJC10, DNAJC3, DNAJC4, DZIP3, ECPAS, EDC4, EDEM1, EDEM2, EDEM3, EEF2, EIF2AK3, EIF2AK4, EIF2B5, EIF2S1, EIF4A2, EIF4A3, EIF4E, EIF4EBP1, EIF4G1, EP300, ERLEC1, ERLIN1, ERLIN2, ERN1, ERO1A, ERP44, EXOC2, EXOSC1, EXOSC10, EXOSC2, EXOSC3, EXOSC4, EXOSC5, EXOSC6, EXOSC7, EXOSC8, EXOSC9, EXTL3, F12, FAF2, FBXO6, FKBP14, FLOT1, FOXRED2, FUS, GEMIN4, GET3, GET4, GFPT1, GOSR2, GSK3A, GSK3B, H2AX, HDAC6, HDGF, HERPUD1, HM13, HSF1, HSP90AA1, HSP90AB1, HSP90B1, HSPA1L, HSPA2, HSPA4, HSPA4L, HSPA5, HSPA6, HSPA8, HSPA9, HSPB1, HSPD1, HSPE1, HSPH1, HYOU1, IARS1, IFIT1, IMP3, ITPR1, JKAMP, JUN, KDELR3, KHSRP, KIF5B, KLHDC3, KLHL15, LMNA, LSM1, LSM4, MAN1B1, MAP3K5, MARCHF6, MBTPS1, MBTPS2, MTHFD2, MTREX, NABP1, NCK1, NFE2L2, NFYA, NFYB, NFYC, NHP2, NIBAN1, NOLC1, NOP14, NOP56, NPLOC4, NPM1, OS9, P4HB, PAIP1, PARN, PARP16, PDIA3, PDIA4, PDIA5, PDIA6, PIK3R1, PIK3R2, POMT1, POMT2, POP4, PPP1R15A, PPP2R5B, PREB, PRKN, PSAT1, PSMC1, PSMC2, PSMC3, PSMC4, PSMC5, PSMC6, PTPN1, RHBDD1, RNF103, RNF121, RNF126, RNF139, RNF175, RNF185, RPS14, RRP9, SCAMP5, SDAD1, SDF2, SDF2L1, SEC11A, SEC31A, SEC61A1, SEC61A2, SEC61B, SEC61G, SEC62, SEC63, SEL1L, SELENOS, SERP1, SERP2, SERPINH1, SESN2, SGTA, SHC1, SKIC3, SLC1A4, SLC30A5, SLC7A5, SPCS1, SPCS3, SRPRA, SRPRB, SSR1, STC2, STT3B, STUB1, SYVN1, TARS1, TATDN2, TBL2, THBS1, THBS4, TLN1, TMCO1, TMEM129, TMEM33, TMEM67, TMTC3, TMUB1, TMX1, TMX3, TMX4, TNFRSF10B, TOR1A, TOR1B, TP53, TPP1, TRAF2, TRIB3, TRIM13, TRIM25, TSPYL2, TUBB2A, TXNDC11, TXNDC5, UBA5, UBE2G2, UBE2J1, UBE2J2, UBE2W, UBE4A, UBE4B, UBQLN1, UBQLN2, UBXN4, UBXN8, UFC1, UFD1, UFL1, UFM1, USP13, USP19, VAPB, VCP, VEGFA, WFS1, WIPI1, XBP1, XPOT, YIF1A, YOD1, YWHAZ, ZBTB17

Column: mmc3.xlsx-genesets-Unnamed_1
Caption: to control (Figures 5A and 5B; shaded gray on Figure S5A; gene lists in **Table S2**)  Table S2. Gene Lists for Selected 4HPR-Altered Pathways, Related to Figures 5 and S5
Genes (163): ACBD5, AMBRA1, ANXA7, ATG10, ATG101, ATG12, ATG13, ATG14, ATG16L1, ATG16L2, ATG2A, ATG2B, ATG3, ATG4A, ATG4B, ATG4C, ATG4D, ATG5, ATG7, ATG9A, ATG9B, ATP13A2, BECN1, BNIP3, CALCOCO2, CHMP2A, CHMP2B, CHMP3, CHMP4A, CHMP4B, CHMP4C, CHMP6, CHMP7, CLN3, CTSD, DYNLL1, DYNLL2, EI24, ELAPOR1, EMC6, EPG5, FBXO7, FIS1, FUNDC1, FUNDC2, GABARAP, GABARAPL1, GABARAPL2, HGS, HSP90AA1, HSPA8, ITGB4, LAMP2, LAMTOR1, LAMTOR2, LAMTOR3, LAMTOR4, LAMTOR5, LGALS8, LIX1L, MAP1LC3A, MAP1LC3B, MAP1S, MARK2, MFN1, MFN2, MLST8, MTMR14, MTMR3, MTOR, MVB12A, NBR1, NPC1, NRBF2, PACS2, PIK3C3, PIK3R4, PINK1, PRKAA1, PRKAB1, PRKAB2, PRKAG1, PRKAG2, PRKN, RAB1A, RAB23, RAB7A, RB1CC1, RETREG1, RHEB, RPS27A, RPTOR, RRAGA, RRAGB, RRAGC, RRAGD, S100A8, S100A9, SMURF1, SNAP29, SNF8, SNX14, SQSTM1, STAM, STAM2, STX12, STX17, TBC1D5, TCIRG1, TECPR1, TMEM74, TOMM20, TOMM22, TOMM40, TOMM5, TOMM6, TOMM7, TOMM70, TP53, TP53INP1, TP53INP2, TRAPPC8, TRIM17, TRIM5, TSC1, TSC2, TSG101, UBA52, UBB, UBC, UBQLN1, ULK1, ULK2, ULK3, USP30, UVRAG, VAMP8, VCP, VDAC1, VIPAS39, VPS13A, VPS16, VPS25, VPS28, VPS33A, VPS33B, VPS36, VPS37A, VPS37B, VPS37C, VPS39, VPS4A, VPS4B, VPS51, VTA1, VTI1A, VTI1B, WDFY3, WDR45, WDR45B, WIPI1, WIPI2, ZFYVE1

Column: mmc3.xlsx-genesets-Unnamed_2
Caption: to control (Figures 5A and 5B; shaded gray on Figure S5A; gene lists in **Table S2**)  Table S2. Gene Lists for Selected 4HPR-Altered Pathways, Related to Figures 5 and S5
Genes (160): AIP, ALG12, AMFR, ATF6, BAG1, BAG2, BAG3, BAG4, BAG5, BBS12, CALR, CANX, CCT2, CCT3, CCT4, CCT5, CCT6A, CCT6B, CCT7, CCT8, CDC37, CDC37L1, CHCHD4, CHORDC1, CLU, CRTAP, CSNK2A1, CSNK2A2, CSNK2B, DERL1, DFFA, DNAJA2, DNAJA4, DNAJB1, DNAJB12, DNAJB14, DNAJB2, DNAJB6, DNAJC10, DNAJC19, DNAJC2, DNAJC21, DNAJC4, DNAJC7, DNLZ, EMC1, EMC2, EMC3, EMC4, EMC6, ENGASE, ENTPD5, ERO1A, ERO1B, ERP29, ERP44, FKBP10, FKBP11, FKBP14, FKBP1A, FKBP1B, FKBP2, FKBP3, FKBP4, FKBP5, FKBP7, FKBP8, FKBP9, FYCO1, GAK, GANAB, GNAI1, GNAI2, GNAI3, GNAO1, GNAT2, GNAZ, GNB1, GNB2, GNB3, GNB4, GNB5, GNG2, HSP90AA1, HSP90B1, HSPA14, HSPA1L, HSPA2, HSPA4L, HSPA5, HSPA6, HSPA8, HSPB1, HSPB6, HSPBP1, HSPD1, HSPE1, LMAN1, LMAN2L, LTBP4, MESD, MKKS, MLEC, MOGS, MPDU1, NFYC, NGLY1, NPPC, NUDC, NUDCD2, NUDCD3, P4HB, PDCL, PDIA3, PDIA4, PDIA5, PDIA6, PEX19, PFDN2, PFDN4, PFDN6, PIKFYVE, POFUT3, PPIA, PPIB, PPID, PRKCSH, PSMC1, PTGES3, RAD23B, RGS9, RP2, RPS27A, RUVBL2, SACS, SIL1, SPHK1, ST13, TBCA, TBCC, TBCD, TBCE, TCP1, TMX1, TMX3, TMX4, TOR1A, TRAP1, TTC1, TXNDC11, TXNDC5, UBA52, UBB, UBC, UBXN1, UGGT1, VAPA, VCP, WFS1, ZFYVE21

Column: mmc3.xlsx-genesets-Unnamed_3
Caption: to control (Figures 5A and 5B; shaded gray on Figure S5A; gene lists in **Table S2**)  Table S2. Gene Lists for Selected 4HPR-Altered Pathways, Related to Figures 5 and S5
Genes (147): ABCA1, ABCG1, ACAA1, ACAA2, ACACA, ACACB, ACAT1, ACAT2, ACER2, ACER3, ACLY, APOA1, APOE, APOL2, ARV1, AVP, BHLHE40, BMAL1, BMAL2, CARM1, CH25H, CHD9, CLN6, CLN8, CLOCK, CNBP, CREB1, CREBBP, CRTC1, CRY1, CRY2, CYP11A1, CYP27B1, CYP51A1, DBP, DHCR24, DHCR7, DHDDS, EBP, ELOVL6, EP300, F7, FASN, FDFT1, FDPS, FDX1, FGF2, G6PD, GBA1, GGPS1, GOT1, GPAM, HADHB, HDAC3, HELZ2, HIF1A, HIPK1, HIPK2, HMGCR, HMGCS1, HSD17B7, IDI1, IDI2, IL4, INSIG1, INSIG2, ISYNA1, KAT2B, KLF15, KPNB1, LBR, LCAT, LDLRAP1, LSS, MBTPS1, MBTPS2, MED1, MOXD1, MSMO1, MTF1, MVD, MVK, NAMPT, NCOA1, NCOA2, NCOA6, NCOR1, NFIL3, NFYA, NFYB, NFYC, NOCT, NR1D1, NR3C1, NRIP1, NSDHL, NUS1, OSBPL1A, OSBPL5, PARK7, PCK1, PER1, PER2, PGP, PMVK, PPARA, PPARD, PPIP5K1, PPIP5K2, PRKAG2, RAN, RBM4, RORA, RUNX2, RXRA, SAR1B, SC5D, SCAP, SCARF1, SCD, SEC23A, SEC24A, SEC24B, SEC24C, SEC24D, SERPINE1, SIK1, SMARCD3, SNX17, SOAT1, SOAT2, SP1, SPHK1, SPHK2, SQLE, SREBF2, STARD3, TBL1X, TBL1XR1, TEAD1, TEAD2, TEAD3, TEAD4, TGS1, TM7SF2, TRERF1, WWTR1

Column: mmc3.xlsx-genesets-Unnamed_4
Caption: to control (Figures 5A and 5B; shaded gray on Figure S5A; gene lists in **Table S2**)  Table S2. Gene Lists for Selected 4HPR-Altered Pathways, Related to Figures 5 and S5
Genes (66): A4GALT, ACER2, ACER3, ALDH3A2, ALDH3B1, ALDH5A1, ALOX12B, ALOXE3, ASAH1, B4GALNT1, CERK, CERS1, CERS2, CERS4, CERS5, CERS6, CERT1, CLN3, CLN6, CLN8, CSNK1G2, DEGS1, DEGS2, ELOVL1, GALC, GBA1, GLA, KDSR, LARGE1, NEU1, NEU3, NSMAF, ORMDL1, ORMDL2, ORMDL3, PLA2G15, PLPP1, PLPP2, PLPP3, PPM1L, PPP2CA, PPP2R1A, PRKD2, PRKD3, SAMD8, SGMS2, SGPL1, SGPP1, SMPD1, SMPD4, SPHK1, SPHK2, SPTLC1, SPTLC2, SPTLC3, SPTSSA, ST3GAL5, ST6GALNAC3, ST6GALNAC5, ST6GALNAC6, ST8SIA1, ST8SIA4, ST8SIA6, UGCG, VAPA, VAPB

Column: mmc3.xlsx-genesets-Unnamed_5
Caption: to control (Figures 5A and 5B; shaded gray on Figure S5A; gene lists in **Table S2**)  Table S2. Gene Lists for Selected 4HPR-Altered Pathways, Related to Figures 5 and S5
Genes (49): ABCC1, ATOX1, CAT, CDKN2D, EGLN2, ERCC2, FES, FTL, G6PD, GCLC, GCLM, GLRX, GLRX2, GPX3, GPX4, GSR, HHEX, HMOX2, IPCEF1, JUNB, LAMTOR5, LSP1, MBP, MGST1, MPO, MSRA, NDUFA6, NDUFB4, NDUFS2, NQO1, OXSR1, PDLIM1, PFKP, PRDX1, PRDX2, PRDX4, PRDX6, PRNP, PTPA, SBNO2, SCAF4, SELENOS, SOD1, SOD2, SRXN1, STK25, TXN, TXNRD1, TXNRD2
